Paper: PMC10734461 (part 1 of 2)
Source: Rummagene, which extracts columns of genes from supplementary tables. Genes are given as human symbols even where the study used another organism, and not in the table's order.

Column: msystems.00471-23-s0002.xlsx-Host_prey_library-Gene_Name
Caption: sequencing (Shanghai Sangon Biotech, China). The primers used in plasmid construction were listed in **Table S9**  msystems.00471-23-s0010.xlsxPrimers for ASFV eukaryotic expression plasmids construction and for qRT-PCR  Click here for additional data file
Genes (1200): A2M, ACACA, ACACB, ACTB, ACTG1, ACTN1, ACTN4, ACVR1, ACVR1B, ACVR1C, ACVR2A, ACVR2B, ADAR, ADCY2, ADCY3, ADCY4, ADCY5, ADCY6, ADCY7, ADCY8, ADIPOQ, ADIPOR1, ADIPOR2, ADRA1A, AHR, AICDA, AKT1, AKT2, AKT3, ALOX5, ALOX5AP, AMPH, ANAPC5, ANGPT1, ANGPT2, ANGPT4, ANPEP, AOX1, ARF6, ARHGAP35, ARHGAP5, ARHGEF1, ARHGEF12, ARPC1A, ARPC1B, ARPC2, ARPC3, ARPC4, ARPC5, ARPC5L, ARRB1, ASAP1, ASAP2, ASAP3, ATF2, ATF4, ATF6B, ATG12, ATG16L1, ATG5, ATM, ATP6V1A, ATP6V1B2, ATP6V1C1, ATP6V1C2, ATP6V1D, ATP6V1E1, ATP6V1F, ATP6V1G1, ATP6V1G2, ATP6V1G3, ATP6V1H, AZI2, B2M, BAD, BAG4, BAMBI, BCAR1, BCL10, BCL2, BCL2A1, BCL2L1, BCL2L11, BDKRB1, BDKRB2, BDNF, BID, BIN1, BIRC3, BLNK, BMP2, BMP4, BMP5, BMP8A, BMPR1A, BMPR2, BRAF, BRCA1, BRCC3, BTK, C1QA, C1QB, C1QC, C1R, C1S, C2, C3, C3AR1, C4A, C4BPA, C4BPB, C5, C5AR1, C6, C7, C8A, C8B, C8G, C9, CAB39, CAB39L, CACNA1B, CACNA1D, CACNA1E, CACNA1G, CACNA1S, CACNA2D1, CACNA2D2, CACNB1, CACNB2, CACNB4, CACNG2, CACNG3, CACNG4, CACNG5, CACNG7, CALM1, CALM2, CALM3, CALML4, CALML5, CALR, CAMKK1, CAMKK2, CANX, CARD10, CARD11, CARD14, CARD6, CARD9, CASP10, CASP7, CASP8, CASP9, CASR, CASTOR1, CASTOR2, CCL1, CCL16, CCL17, CCL2, CCL20, CCL21, CCL22, CCL24, CCL25, CCL28, CCL3L1, CCL4, CCL5, CCL8, CCNA1, CCNA2, CCND1, CCND2, CCND3, CCNE1, CCNE2, CCR1, CCR10, CCR2, CCR3, CCR4, CCR5, CCR6, CCR7, CCR8, CCR9, CD14, CD19, CD1D, CD2, CD209, CD22, CD244, CD247, CD28, CD34, CD36, CD37, CD38, CD3D, CD3E, CD3G, CD4, CD40, CD40LG, CD44, CD46, CD48, CD5, CD59, CD7, CD72, CD74, CD79A, CD79B, CD80, CD81, CD86, CD8A, CD8B, CD9, CDC25B, CDC37, CDC42, CDH5, CDK2, CDK4, CDKN1A, CDKN1B, CEP192, CFB, CFD, CFH, CFI, CFL1, CFL2, CFLAR, CFTR, CGAS, CHAD, CHRD, CHRM2, CHUK, CISH, CLDN1, CLDN10, CLDN11, CLDN14, CLDN15, CLDN18, CLDN19, CLDN2, CLDN20, CLDN22, CLDN23, CLDN25, CLDN4, CLDN5, CLDN6, CLDN7, CLDN9, CLEC1B, CLEC4E, CLIP1, CLU, CNTF, CNTFR, COL1A1, COL1A2, COL3A1, COL4A1, COL4A2, COL4A3, COL4A4, COL4A5, COL4A6, COL6A2, COL6A3, COL6A5, COL6A6, COMP, CPB2, CPT1A, CPT1B, CPT1C, CR1, CREB1, CREB3, CREB3L1, CREB3L2, CREB3L3, CREB3L4, CREB5, CRK, CRKL, CRLF2, CRTC2, CSF1, CSF1R, CSF2RA, CSF3, CSF3R, CSNK2A1, CSNK2A2, CSNK2B, CTLA4, CTNNA1, CTNNA3, CTNNB1, CTNND1, CTSB, CTSK, CTSL, CTSS, CTSV, CUL1, CX3CR1, CXCL10, CXCL12, CXCL13, CXCL14, CXCL16, CXCL2, CXCL8, CXCL9, CXCR2, CXCR3, CXCR4, CXCR5, CXCR6, CYBA, CYBB, CYLD, DAPP1, DAXX, DCN, DDIT3, DDIT4, DDX3X, DEFB1, DEPDC5, DHX58, DLG1, DLL1, DLL4, DNM1L, DOCK2, DUSP1, DUSP10, DUSP16, DUSP2, DUSP3, DUSP4, DUSP5, DUSP6, DUSP7, DUSP8, DVL1, DVL2, DVL3, E2F4, ECSIT, EEF2, EEF2K, EFNA1, EFNA4, EFNA5, EGF, EGFR, EGR2, EIF4E, EIF4E2, EIF4EBP1, ELAVL1, ELK1, ELK4, ELMO1, EP300, EPHA2, EPOR, ERBB2, ERBB3, ERBB4, ERBIN, ERC1, EREG, ESAM, EZR, F11, F11R, F13A1, F13B, F2, F2R, F2RL2, F5, F8, F9, FADD, FAS, FASLG, FASN, FBN1, FBP1, FBP2, FCER1A, FCER1G, FCER2, FCGR1A, FCGR2B, FCGR3B, FERMT3, FGA, FGB, FGF1, FGF10, FGF7, FGF8, FGF9, FGFR1, FGFR2, FGFR4, FGG, FGR, FHL1, FLNB, FLNC, FLT1, FLT3, FLT4, FMOD, FN1, FNIP1, FNIP2, FOS, FOSB, FOSL1, FOXO1, FST, FYN, FZD1, FZD10, FZD3, FZD4, FZD5, FZD6, FZD7, FZD9, G6PC1, G6PC3, GAB2, GABARAP, GABARAPL1, GABARAPL2, GADD45A, GADD45B, GADD45G, GATA3, GBP1, GBP2, GFAP, GHR, GNA13, GNAI1, GNAI2, GNAI3, GNAQ, GNAS, GNB1, GNB2, GNB3, GNB4, GNB5, GNG11, GNG12, GNG13, GNG2, GNG4, GNG5, GNG7, GNGT1, GP1BA, GP9, GRAP2, GRB10, GRB2, GREM1, GREM2, GRK2, GRK3, GRK4, GRK5, GRK6, GRK7, GSDMD, GSK3B, GUCY1A1, GUCY1A2, GUCY1B1, GYPA, GYS1, GYS2, GZMB, HAMP, HCK, HCST, HIF1A, HJV, HMGCR, HNF4A, HRAS, HSP90AA1, HSP90AB1, HSP90B1, HSPA1L, HSPA2, HSPA4, HSPA6, HSPA8, IBSP, ICAM1, ICAM2, ICOS, ID1, ID2, ID3, IFI30, IFIH1, IFNA1, IFNAR1, IFNAR2, IFNB1, IFNE, IFNG, IFNGR1, IFNGR2, IFNK, IFNL1, IGF1, IGF1R, IGF2, IKBKB, IKBKE, IKBKG, IL10, IL10RA, IL10RB, IL11, IL11RA, IL12A, IL12B, IL12RB1, IL12RB2, IL13, IL13RA1, IL13RA2, IL15, IL17A, IL17C, IL17F, IL17RA, IL18, IL18R1, IL1A, IL1B, IL1R1, IL1R2, IL2, IL20, IL20RA, IL20RB, IL22RA1, IL22RA2, IL23A, IL24, IL25, IL27RA, IL2RA, IL2RB, IL2RG, IL33, IL4, IL4R, IL5, IL5RA, IL6, IL6R, IL6ST, IL7, IL7R, IL9, IL9R, INHBA, INHBC, INHBE, INPP5D, INPPL1, INSR, IRAK1, IRAK4, IRF1, IRF3, IRF5, IRF7, IRF9, IRS1, ISG15, ITGA1, ITGA10, ITGA11, ITGA2, ITGA2B, ITGA3, ITGA4, ITGA5, ITGA6, ITGA7, ITGA8, ITGAL, ITGAM, ITGAV, ITGB2, ITGB3, ITGB5, ITGB8, ITK, ITPR1, ITPR2, ITPR3, JAG1, JAGN1, JAK1, JAK2, JAK3, JAM2, JAM3, JUN, JUNB, JUND, KDR, KIT, KITLG, KLRD1, KNG1, KRAS, KSR1, LAMA1, LAMA2, LAMA3, LAMA4, LAMA5, LAMB1, LAMB2, LAMB3, LAMB4, LAMC1, LAMC2, LAMC3, LAMTOR1, LAMTOR2, LAMTOR3, LAMTOR5, LAT, LBP, LCK, LCN2, LCP2, LEFTY2, LEPR, LGMN, LIMK1, LIMK2, LPAR1, LPAR2, LPAR3, LPAR5, LPAR6, LRP6, LTBP1, LTBR, LY96, LYN, MAGI1, MAGI2, MALT1, MAML1, MAML2, MAML3, MAP2K1, MAP2K2, MAP2K3, MAP2K4, MAP2K5, MAP2K6, MAP2K7, MAP3K1, MAP3K13, MAP3K14, MAP3K2, MAP3K20, MAP3K3, MAP3K4, MAP3K5, MAP3K6, MAP3K7, MAP4K1, MAP4K2, MAP4K3, MAP4K4, MAPK10, MAPK12, MAPK13, MAPK14, MAPK4, MAPK6, MAPK8, MAPK8IP1, MAPK8IP3, MAPK9, MAPKAP1, MAPKAPK2, MAPKAPK3, MAPKAPK5, MARCKSL1, MASP1, MASP2, MAVS, MAX, MCL1, MCU, MDM2, MECOM, MEF2C, MEFV, MET, MFN1, MFN2, MIOS, MKNK1, MLKL, MLST8, MLYCD, MME, MMP1, MMP14, MMP2, MMP9, MRAS, MS4A1, MS4A2, MSN, MTCP1, MTOR, MUC5B, MYB, MYD88, MYL2, MYL9, MYLK, MYLK3, MYO10, NAMPT, NCF2, NCF4, NCK1, NCK2, NCR1, NEK7, NEO1, NF1, NFATC2, NFATC3, NFKB1, NFKB2, NFKBIA, NFKBIB, NFYA, NFYB, NGF, NLK, NLRP3, NLRX1, NOD1, NOD2, NOS3, NOTCH1, NOTCH2, NOTCH3, NPRL2, NPRL3, NRAS, NTF3, NTRK2, OAS2, OCLN, OSMR, P2RX1, P2RX7, P2RY1, P2RY12, PAK1, PAK2, PAK3, PAK6, PANX1, PARD3, PCK1, PCK2, PDCD1, PDGFA, PDGFC, PDGFD, PDGFRA, PDGFRB, PDIA3, PDPK1, PECAM1, PFKFB1, PFKFB2, PFKFB3, PFKFB4, PFKL, PFKP, PGAM5, PGF, PHLPP1, PHLPP2, PIAS1, PIAS2, PIAS3, PIAS4, PIDD1, PIGR, PIK3AP1, PIK3CA, PIK3CB, PIK3CD, PIK3CG, PIK3R1, PIK3R6, PIM1, PIN1, PIP5K1A, PIP5K1C, PKN1, PKN2, PKN3, PLA2G4A, PLA2G4B, PLA2G4E, PLAT, PLAU, PLAUR, PLCB1, PLCB2, PLCB3, PLCB4, PLCG1, PLCG2, PLD1, PLD2, PLG, PLK3, PLPP1, PLPP2, PLPP3, POLR1C, POLR1D, POLR2E, POLR2F, POLR2H, POLR2K, POLR2L, POLR3A, POLR3B, POLR3C, POLR3D, POLR3F, POLR3G, POLR3GL, POLR3K, PPARG, PPARGC1A, PPBP, PPM1A, PPM1B, PPP1CA, PPP1CB, PPP1CC, PPP1R12A, PPP2CA, PPP2CB, PPP2R1B, PPP2R2A, PPP2R2B, PPP2R2C, PPP2R3A, PPP2R3C, PPP2R5B, PPP2R5C, PPP2R5D, PPP2R5E, PPP3CA, PPP3CB, PPP3CC, PPP3R1, PPP3R2, PREX1, PRF1, PRKAA1, PRKAA2, PRKAB1, PRKACA, PRKACB, PRKAG1, PRKAG2, PRKCA, PRKCB, PRKCD, PRKCE, PRKCG, PRKCI, PRKCQ, PRKCZ, PRKG1, PRKG2, PRLR, PROC, PROCR, PROS1, PRR5, PSME1, PSME2, PSME3, PSTPIP1, PTEN, PTGIR, PTGS1, PTGS2, PTK2, PTK2B, PTPN11, PTPN2, PTPN6, PTPN7, PTPRC, PTPRR, RAB10, RAB11B, RAB14, RAB2A, RAB8A, RAC1, RAC3, RAF1, RAP1A, RAP1B, RAPGEF2, RAPGEF3, RAPGEF4, RASA1, RASA2, RASGRF1, RASGRF2, RASGRP1, RASGRP2, RASGRP3, RASSF5, RBL1, RBL2, RBPJ, RBX1, RELA, RELN, RFX5, RFXANK, RGMA, RGMB, RHEB, RHOA, RHOH, RICTOR, RIGI, RIPK3, RNASEL, RNF125, RNF152, ROCK1, RORA, RORC, RPS6, RPS6KA1, RPS6KA2, RPS6KA3, RPS6KA4, RPS6KA6, RPS6KB1, RPTOR, RRAGA, RRAGB, RRAGC, RUNX1, RXRG, S100A8, S100A9, SCD, SCD5, SCIN, SEC13, SELE, SERPINA1, SERPINA5, SERPINC1, SERPINE1, SERPINF2, SERPING1, SESN2, SGK1, SH2D1A, SH2D1B, SH3BP2, SHC1, SHC3, SHC4, SIKE1, SIRT1, SLC2A4, SLC38A9, SLC3A2, SMAD1, SMAD2, SMAD3, SMAD4, SMAD5, SMAD6, SMAD7, SMAD9, SMURF1, SMURF2, SNAP23, SOCS2, SOCS3, SOCS4, SOCS5, SOCS6, SOS1, SOS2, SP1, SPP1, SRF, SRSF1, STAM, STAM2, STAT1, STAT2, STAT3, STAT4, STAT5A, STAT5B, STAT6, STIM1, STING1, STK11, STMN1, STRADA, STRADB, SUGT1, SYK, TAB1, TAB2, TAB3, TANK, TAOK1, TAOK2, TAOK3, TAP1, TAP2, TAPBP, TBC1D1, TBC1D7, TBK1, TBXA2R, TBXAS1, TEC, TEK, TELO2, TFDP1, TFRC, TGFA, TGFB1, TGFB2, TGFB3, TGFBR1, TGFBR2, TGIF1, TGIF2, THBS1, THBS3, THBS4, THPO, THSD4, THY1, TIAM1, TICAM1, TICAM2, TIRAP, TKFC, TLN1, TLR1, TLR2, TLR3, TLR4, TLR5, TLR6, TLR7, TLR8, TLR9, TNC, TNF, TNFAIP3, TNFRSF13B, TNFRSF17, TNFRSF1A, TNFSF10, TNFSF11, TNFSF13, TNFSF13B, TNN, TNR, TNXB, TOLLIP, TP53, TP53BP1, TRADD, TRAF1, TRAF3, TRAF3IP2, TRAF4, TRAF5, TRAF6, TREX1, TRIM25, TRIM52, TRIP6, TRPM2, TRPM7, TSC1, TSC2, TSLP, TTI1, TXK, TXN, TXN2, TXNIP, TYK2, TYROBP, UBE2I, ULK1, ULK2, VAMP8, VASP, VAV1, VAV2, VAV3, VCAM1, VCL, VDAC1, VDAC2, VDAC3, VEGFA, VEGFD, VTN, VWF, WASF1, WDR59, WNT10B, WNT11, WNT16, WNT2, WNT3A, WNT4, WNT5A, WNT5B, WNT7A, WNT7B, WNT9A, WNT9B, XCL1, XCR1, XIAP, YWHAB, YWHAE, YWHAG, YWHAH, YWHAQ, YWHAZ, ZFYVE16, ZFYVE9

Column: msystems.00471-23-s0003.xlsx-ASFV-host_PPI-Host; msystems.00471-23-s0003.xlsx-Host_PPI_count-Host; msystems.00471-23-s0009.xlsx-Sequence_Alignment_Results-S_scrofa_Protein
Genes (563): ACACA, ACTB, ACTN1, ADCY3, ADCY4, ADCY6, ADIPOQ, ADIPOR1, ADIPOR2, ADRA1A, AHR, AKT1, AKT3, ALOX5, ALOX5AP, ANGPT1, ANPEP, AOX1, ARHGAP35, ARHGEF1, ARPC1A, ARPC3, ASAP1, ASAP2, ATF2, ATF4, ATG16L1, ATG5, ATP6V1D, ATP6V1E1, ATP6V1G1, ATP6V1G2, ATP6V1G3, AZI2, B2M, BCL10, BDKRB1, BDNF, BLNK, BMP4, BMP5, BMP8A, BMPR1A, BRCA1, BTK, C1QB, C1R, C1S, C3, C5AR1, C6, C7, C8A, C8B, CAB39, CACNA1D, CACNA1E, CACNA1G, CACNA1S, CACNA2D2, CACNB4, CACNG2, CACNG3, CACNG4, CALR, CAMKK1, CAMKK2, CANX, CARD10, CARD11, CARD9, CASP10, CASP7, CASP8, CASR, CASTOR1, CCL2, CCL22, CCL3L1, CCL5, CCNA1, CCND1, CCND3, CCNE2, CCR2, CCR5, CCR6, CCR7, CCR8, CCR9, CD14, CD19, CD209, CD22, CD244, CD28, CD34, CD38, CD4, CD40, CD46, CD48, CD5, CD79A, CD79B, CD80, CD81, CDC25B, CDK4, CEP192, CFH, CFI, CGAS, CHUK, CISH, CLDN14, CLDN15, CLDN18, CLDN2, CLDN22, CLDN23, CLDN25, CLDN5, CLIP1, CLU, CNTF, COL3A1, COL4A1, CREB1, CREB3L2, CREB3L3, CREB3L4, CRLF2, CSF1, CSF1R, CSF2RA, CSF3, CSNK2B, CTNNA1, CTSK, CTSL, CUL1, CX3CR1, CXCL12, CYBA, CYBB, DAXX, DDIT4, DDX3X, DEFB1, DHX58, DLG1, DLL1, DUSP1, DUSP10, DUSP16, DUSP2, DUSP3, DUSP4, DUSP6, DUSP7, DUSP8, DVL3, EFNA4, EFNA5, EGFR, EGR2, EIF4E, EIF4E2, ELK1, ELK4, EP300, ERBB2, ERBB3, EREG, ESAM, F11, F11R, F13A1, F13B, F2, F2RL2, F9, FADD, FBP2, FCER1A, FCER1G, FCER2, FCGR2B, FERMT3, FGA, FGB, FLT3, FNIP1, FNIP2, FOS, FOXO1, FST, FZD10, FZD3, FZD6, FZD7, FZD9, GAB2, GADD45A, GATA3, GNAI1, GNAI3, GNB2, GNB5, GNG13, GNG2, GNG4, GNG5, GNG7, GNGT1, GP1BA, GP9, GRB10, GRK2, GRK4, GRK5, GRK6, GRK7, GSDMD, GUCY1A2, GYS2, HAMP, HCST, HIF1A, HMGCR, HNF4A, HRAS, HSPA2, HSPA4, ICAM1, ID1, ID2, ID3, IFI30, IFNAR1, IFNAR2, IFNGR1, IFNL1, IGF1, IGF1R, IKBKE, IL10RB, IL11RA, IL13, IL13RA1, IL17C, IL17F, IL17RA, IL18R1, IL1A, IL1B, IL1R1, IL1R2, IL2, IL20, IL20RB, IL22RA1, IL24, IL25, IL27RA, IL2RA, IL4R, IL5RA, IL6, IL7R, IL9, INPPL1, IRAK1, IRAK4, IRF3, IRF5, IRF7, IRS1, ITGA7, ITGAV, ITGB3, ITGB8, ITPR2, JAK1, JAK2, JAM3, KDR, KLRD1, KRAS, KSR1, LAMA2, LAMA4, LAMA5, LAMB1, LAMB3, LAMB4, LAMC1, LAMC2, LAMTOR1, LAMTOR5, LCK, LCN2, LGMN, LPAR6, LTBP1, LTBR, LYN, MAGI2, MALT1, MAP2K2, MAP2K6, MAP2K7, MAP3K13, MAP3K14, MAP3K3, MAP3K5, MAP3K6, MAP4K1, MAP4K2, MAP4K3, MAPK10, MAPK12, MAPK13, MAPK14, MAPK4, MAPK6, MAPK8IP3, MAPK9, MAPKAP1, MAPKAPK2, MAPKAPK5, MASP1, MASP2, MAVS, MCU, MDM2, MECOM, MEF2C, MEFV, MFN1, MIOS, MKNK1, MLYCD, MMP1, MMP2, MMP9, MRAS, MS4A2, MTCP1, MYB, MYD88, MYL2, NCF2, NCF4, NEK7, NFKB1, NFKBIA, NFKBIB, NLK, NOD1, NOD2, NOS3, NOTCH1, NOTCH2, NOTCH3, NPRL3, OAS2, P2RY1, PAK1, PAK6, PANX1, PCK1, PCK2, PDGFC, PDGFRA, PDGFRB, PDIA3, PFKFB2, PFKFB4, PFKL, PFKP, PGAM5, PHLPP1, PHLPP2, PIAS2, PIAS3, PIDD1, PIK3AP1, PIK3R1, PIM1, PIN1, PIP5K1A, PKN1, PKN2, PKN3, PLA2G4A, PLA2G4B, PLAU, PLCB1, PLCB3, PLCG2, PLK3, PLPP1, POLR1C, POLR1D, POLR2E, POLR2H, POLR3B, POLR3F, POLR3G, POLR3K, PPP1CA, PPP1CC, PPP1R12A, PPP2R1B, PPP2R2A, PPP2R2C, PPP2R3A, PPP2R3C, PPP2R5C, PPP2R5D, PPP3CB, PPP3CC, PRKAA1, PRKAB1, PRKACB, PRKAG1, PRKAG2, PRKCD, PRKCG, PRKCQ, PRKCZ, PRKG2, PROC, PSME2, PSME3, PSTPIP1, PTGIR, PTGS1, PTGS2, PTK2, PTPN11, PTPN6, PTPN7, PTPRC, PTPRR, RAB11B, RAC1, RAC3, RAF1, RAPGEF3, RAPGEF4, RASGRP1, RASGRP2, RASSF5, RBPJ, RELA, RFXANK, RGMA, RHOA, RHOH, RIGI, RIPK3, RNASEL, RNF125, RORA, RPS6KA2, RPS6KA4, RPS6KA6, RPS6KB1, RRAGB, RUNX1, SCD5, SCIN, SEC13, SERPINA1, SERPINE1, SERPINF2, SERPING1, SESN2, SHC1, SIKE1, SLC3A2, SMAD1, SMAD2, SMAD3, SMAD5, SMAD9, SMURF1, SOCS2, SOCS3, SOCS4, SOS2, SRSF1, STAM, STAT5B, STIM1, STK11, STRADA, TAB1, TAB2, TAB3, TANK, TAOK2, TAPBP, TBK1, TBXAS1, TEC, TELO2, TGFB1, TGFB2, TGIF1, TGIF2, THBS4, THPO, THSD4, THY1, TICAM1, TIRAP, TLR3, TLR4, TLR8, TLR9, TNC, TNFAIP3, TNFRSF13B, TNFRSF17, TNFSF10, TNFSF13, TNFSF13B, TNR, TP53, TRAF3, TRAF3IP2, TRAF6, TREX1, TRIM25, TRIM52, TRIP6, TRPM2, TSC2, TXN, TXNIP, TYROBP, UBE2I, ULK1, VAV1, VCAM1, VCL, VDAC2, VTN, WNT10B, WNT5B, WNT7A, WNT9A, YWHAB, YWHAE, YWHAG, YWHAH, YWHAQ, YWHAZ, ZFYVE16

Column: msystems.00471-23-s0003.xlsx-Y2H_validation-Host
Genes (47): BCL10, BLNK, BTK, CARD10, CD14, CHUK, CSNK2B, CXCL12, ICAM1, IFNAR1, IL13, IL1A, IL1R1, IRAK1, IRAK4, IRF3, IRF5, IRF7, LCK, LYN, MALT1, MAP3K14, MYD88, NFKB1, NFKBIA, OAS2, PIDD1, PLAU, PLCG2, PRKCQ, PTGS2, RELA, RIGI, RNASEL, SOCS3, TAB1, TAB2, TAB3, TICAM1, TIRAP, TLR4, TNFAIP3, TNFSF13B, TRAF3, TRAF6, TRIM25, VCAM1

Column: msystems.00471-23-s0006.xlsx-ASFV_Virulent_Protein-host_PPI-Host
Genes (533): ACACA, ACTB, ACTN1, ADCY3, ADCY4, ADCY6, ADIPOQ, ADIPOR1, ADIPOR2, ADRA1A, AHR, AKT1, AKT3, ALOX5, ALOX5AP, ANGPT1, ANPEP, AOX1, ARHGAP35, ARHGEF1, ARPC1A, ARPC3, ASAP1, ASAP2, ATF2, ATF4, ATG16L1, ATG5, ATP6V1D, ATP6V1E1, ATP6V1G1, ATP6V1G2, ATP6V1G3, AZI2, B2M, BCL10, BDKRB1, BDNF, BLNK, BMP4, BMP5, BMP8A, BMPR1A, BRCA1, BTK, C1QB, C1R, C1S, C3, C5AR1, C6, C7, C8A, C8B, CAB39, CACNA1D, CACNA1E, CACNA1G, CACNA1S, CACNA2D2, CACNB4, CACNG2, CACNG3, CACNG4, CALR, CAMKK1, CAMKK2, CANX, CARD10, CARD11, CARD9, CASP10, CASP7, CASP8, CASR, CASTOR1, CCL2, CCL22, CCL3L1, CCL5, CCNA1, CCND1, CCND3, CCNE2, CCR2, CCR5, CCR6, CCR8, CCR9, CD14, CD19, CD209, CD22, CD28, CD34, CD38, CD4, CD40, CD46, CD48, CD5, CD79A, CD79B, CD81, CDC25B, CDK4, CEP192, CFH, CFI, CHUK, CISH, CLDN14, CLDN15, CLDN18, CLDN2, CLDN22, CLDN23, CLDN25, CLDN5, CLIP1, CLU, CNTF, COL3A1, COL4A1, CREB1, CREB3L2, CREB3L3, CREB3L4, CSF1, CSF1R, CSF2RA, CSF3, CSNK2B, CTNNA1, CTSK, CTSL, CUL1, CX3CR1, CXCL12, CYBA, CYBB, DDIT4, DDX3X, DEFB1, DHX58, DLG1, DLL1, DUSP1, DUSP10, DUSP16, DUSP2, DUSP3, DUSP4, DUSP6, DUSP7, DVL3, EFNA4, EFNA5, EGFR, EGR2, EIF4E, EIF4E2, ELK1, ELK4, EP300, ERBB2, ERBB3, EREG, ESAM, F11, F11R, F13A1, F13B, F2, F2RL2, F9, FADD, FBP2, FCER1A, FCER1G, FCER2, FCGR2B, FERMT3, FGA, FGB, FLT3, FNIP1, FNIP2, FOS, FOXO1, FST, FZD10, FZD6, FZD9, GAB2, GADD45A, GATA3, GNAI1, GNAI3, GNB2, GNB5, GNG13, GNG2, GNG4, GNG5, GNG7, GNGT1, GP1BA, GP9, GRB10, GRK2, GRK5, GRK6, GRK7, GSDMD, GUCY1A2, GYS2, HAMP, HCST, HIF1A, HMGCR, HNF4A, HRAS, HSPA2, HSPA4, ICAM1, ID1, ID2, ID3, IFI30, IFNAR1, IFNAR2, IFNGR1, IFNL1, IGF1, IKBKE, IL10RB, IL11RA, IL13, IL13RA1, IL17C, IL17F, IL17RA, IL18R1, IL1A, IL1B, IL1R1, IL2, IL20, IL20RB, IL22RA1, IL24, IL25, IL27RA, IL2RA, IL4R, IL5RA, IL6, IL7R, IL9, INPPL1, IRAK1, IRAK4, IRF3, IRF5, IRS1, ITGA7, ITGAV, ITGB3, ITGB8, ITPR2, JAK1, JAK2, JAM3, KLRD1, KRAS, KSR1, LAMA2, LAMA4, LAMA5, LAMB1, LAMB3, LAMB4, LAMC1, LAMC2, LAMTOR1, LAMTOR5, LCK, LCN2, LGMN, LPAR6, LTBP1, LTBR, LYN, MAGI2, MALT1, MAP2K2, MAP2K7, MAP3K13, MAP3K14, MAP3K3, MAP3K5, MAP3K6, MAP4K1, MAP4K2, MAP4K3, MAPK10, MAPK12, MAPK13, MAPK14, MAPK4, MAPK6, MAPK8IP3, MAPK9, MAPKAP1, MAPKAPK2, MAPKAPK5, MASP1, MASP2, MAVS, MCU, MDM2, MECOM, MEF2C, MEFV, MFN1, MIOS, MKNK1, MLYCD, MMP1, MMP2, MMP9, MRAS, MS4A2, MTCP1, MYB, MYD88, MYL2, NCF2, NCF4, NEK7, NFKB1, NFKBIA, NFKBIB, NLK, NOD1, NOD2, NOS3, NOTCH1, NOTCH2, NOTCH3, NPRL3, OAS2, PAK1, PAK6, PANX1, PCK1, PCK2, PDGFC, PDGFRA, PFKFB2, PFKFB4, PFKL, PFKP, PGAM5, PHLPP1, PHLPP2, PIAS2, PIAS3, PIDD1, PIK3AP1, PIM1, PIN1, PIP5K1A, PKN1, PKN2, PKN3, PLA2G4A, PLA2G4B, PLAU, PLCB3, PLCG2, PLK3, PLPP1, POLR1C, POLR1D, POLR2E, POLR2H, POLR3F, POLR3G, POLR3K, PPP1CA, PPP1CC, PPP2R1B, PPP2R2A, PPP2R2C, PPP2R3A, PPP2R3C, PPP2R5C, PPP2R5D, PPP3CB, PPP3CC, PRKAA1, PRKAB1, PRKACB, PRKAG1, PRKAG2, PRKCD, PRKCG, PRKCQ, PRKCZ, PRKG2, PROC, PSME2, PSME3, PSTPIP1, PTGIR, PTGS1, PTGS2, PTK2, PTPN11, PTPN7, PTPRC, RAB11B, RAC1, RAC3, RAF1, RAPGEF3, RASGRP1, RASGRP2, RASSF5, RBPJ, RELA, RFXANK, RGMA, RHOA, RHOH, RIGI, RIPK3, RNASEL, RNF125, RORA, RPS6KA2, RPS6KA4, RPS6KA6, RRAGB, RUNX1, SCD5, SCIN, SEC13, SERPINA1, SERPINE1, SERPINF2, SERPING1, SHC1, SIKE1, SLC3A2, SMAD1, SMAD2, SMAD5, SMAD9, SMURF1, SOCS2, SOCS3, SOCS4, SOS2, SRSF1, STAT5B, STIM1, STK11, STRADA, TAB1, TAB2, TAB3, TANK, TAOK2, TAPBP, TBK1, TBXAS1, TEC, TELO2, TGFB1, TGFB2, TGIF1, TGIF2, THBS4, THPO, THSD4, THY1, TICAM1, TIRAP, TLR3, TLR4, TLR8, TLR9, TNC, TNFAIP3, TNFRSF13B, TNFRSF17, TNFSF10, TNFSF13, TNFSF13B, TNR, TP53, TRAF3, TRAF3IP2, TRAF6, TREX1, TRIM25, TRIM52, TRIP6, TRPM2, TSC2, TXN, TXNIP, TYROBP, ULK1, VAV1, VCAM1, VCL, VDAC2, VTN, WNT10B, WNT5B, WNT7A, WNT9A, YWHAB, YWHAE, YWHAG, YWHAH, YWHAQ, YWHAZ, ZFYVE16
